Paper: PMC10337921
Source: Rummagene, which extracts columns of genes from supplementary tables. Genes are given as human symbols even where the study used another organism, and not in the table's order.

Column: pntd.0011458.s014.xlsx-14-ref_codon
Caption: the mutants, with some regions showing a higher frequency of mutations (S3 Fig and **S3 Table**)  List of genes mutated in at least two L. major MTX-resistant mutants generated by Mut-Seq.(XLSX)  Click here for additional data file
Genes (12): AGA, DOCK11, FBN2, FLVCR2, GCG, GGCT, GGT1, GLYAT, GUCY2C, QPCT, SFXN1, UGT8
